Source: Rummagene, which extracts columns of genes from supplementary tables. Genes are given as human symbols even where the study used another organism, and not in the table's order.

Genes (1375): TYMS, NTF3, ALB, NPL, USP34, RIPK2, SLCO3A1, GRAP2, BCL3, STEAP3, CCL4, GDE1, HNRNPA1, TBC1D1, MORC4, NCF1, NCR2, CD47, SPHK2, GCKR, PF4, PLA2G2A, CD38, AGT, OPN1MW2, TNFRSF6B, SLAMF8, CNR1, ERBB2, CYP3A4, AZIN2, PARP1, S100A8, LGALS3BP, XCL1, OPTN, CORIN, NDFIP1, WDR19, AK3, DLG1, HGF, NR0B1, SBNO2, LIFR, SMAD7, PROX1, AOC1, RXRA, KCNQ2, FYB1, PGLYRP1, IL33R, GDF1, ACSS2, NME6, AADAT, JUNB, ACTB, IL5, SPN, VDAC1, PAPOLG, DPP4, CD69, TNFRSF1B, ZPBP2, NFKB1, ESRRA, DEFB103A, P4HB, CCND3, CCL13, MAGI1, MACROD2, NKD1, MAP3K8, TMEM201, EPHB4, ELANE, IRF1, NLRP3, ATF4, RASSF1, CCR5, IL9, KCNN1, TRAF5, XPO1, CD28, CDC42, CXCL12, SLC25A28, TCERG1L, S100A4, TFF1, PTPRC, ZBTB38, KIF21B, CUL1, MUC13, CARD8, PGA5, MLX, CD44, GALC, PLA2G6, ATP6V0A2, REG1A, PLEK, HDAC7, AKT1, LURAP1L, GNA12, DECR1, HNRNPD, GADL1, LITAF, GEM, NSFL1C, IL7R, PTPN6, PLCL1, EBNA1BP2, JUND, MADCAM1, RPGR, IL10RB, IL10RA, FCRL4, SCYL1, CUTC, SFRP2, TAB2, AXL, UQCR10, NICN1, CDC42SE2, UBD, TLR6, CYP1A1, CD163, PPARG, IL1R1, SLC9A8, SAA1, TYK2, EFNB2, ADA, BEST1, TP63, DHDDS, PLCG2, PBX2, CACNA1E, IL32, ZNRF1, IFNA13, CD99, HSP90B1, INSRR, HLA-DRB3, ACAD8, REG1B, SLC22A23, LGALS3, NT5C3A, TNC, HTR7, COL1A1, MDM2, CDAN1, ITGAX, ENTPD7, IL11, CAMP, ADIPOQ, ABCB1, F9, CCL25, PLAAT4, ADCY3, ECM1, GPT, ERAP1, CXCL10, TPMT, ACE2, ARRB2, FCGR3A, FIBP, RPS6KB1, MAPK14, DPEP1, LTA, TRB, UBE2D1, TMEM183A, IKBKB, NR1I2, TAGLN2, PRKAR1A, MIF, CSF1, NEURL1, DEMA1, LRPPRC, INTS11, ESR2, RCL1, ULK1, CXCR5, MTX1, IL4R, ADGRL2, SLC39A8, CXCR3, SOD1, GOLGB1, TNFAIP6, TEF, HPGDS, CLN3, F13A1, TOLLIP, TIMP3, MAS1, CD19, MLH1, TFF2, TLE1, MDFIC, IGSF6, SUOX, TAC1, LEMD2, UGT1A1, ZNF831, CIBAR2, TLR4, NEDD9, IL13RA2, DEFB104B, ZNF365, NCF4, STAT5A, CDKAL1, GPR35, CABIN1, PUS10, HMOX1, SFTPD, PHOX2B, HIPK1, MAPK1, MST1, MUC5AC, MBL2, KIR2DL3, IL15RA, KEAP1, HMGB1, SH2B3, USP25, HLA-G, CCL21, TRIM13, UBE3D, IGFBP5, FH, PTGDS, FADS2, ITGAL, DDX39A, GPBAR1, PON1, FUT2, RAVER1, IRAK1, KRT8, IL12B, HDAC6, COL11A2, SLC25A15, INAVA, DNTT, PIK3CD, ITGAM, HAT1, GNAO1, TMEM258, CD226, ING1, MYDGF, CDX2, IL24, JAK3, IFNB1, TGFB3, TGFB2, IKZF1, CDKN1A, EHBP1, CEACAM8, CDH11, NOTCH4, C3, TSPAN14, UBE4A, IL23A, NR4A1, KIR2DS1, EIF2A, IMPACT, ARR3, ALDH2, CRB1, MUC3B, VWA7, PTHLH, SELENBP1, IL18R1, PIK3CB, MMP9, PDCD1LG2, DKK1, SNAPC4, WNT2B, IRAK3, CXCL16, INPP5D, OPN1MW, TNFRSF9, PMM1, SNX20, MYLK3, EMSY, ALPI, ACKR2, RNASE2, CCN2, KSR1, HSPA1B, GSTM1, CLDN8, MSH2, GSN, EHMT1, TPM3, TREM1, AMT, APOA4, LXN, RABEPK, HRAS, ITGAE, TNFSF13B, TST, CLU, PANX1, SPP1, SERPINE1, TNFRSF14, CCND1, ERBB4, TEX48, PLA2G10, PLG, TWIST1, ADAM17, NKX2-3, IFNG, SMAD2, PNKD, CTRB2, CD244, PLA2R1, PDCD1, VTA1, TMEM50B, IL17A, LCT, SST, OSMR, CD6, PPARA, CAVIN1, AIF1, SFXN1, CLEC12A, TMEM17, BRAF, FCGR3B, DPP8, S100B, DEFB103B, MYO9B, ATF2, DSG2, IDO2, TNFRSF1A, ALDH5A1, ISG20, TGFB1, CD40, PPP1R1A, HLA-DQB2, KRT20, ICOSLG, RUNX3, CALM3, TEX9, NUDT15, SKAP2, HLA-DRA, RIC8B, CNTNAP2, AHR, NOD1, SANBR, GHSR, MMP10, TRAF3IP2, IMPG2, GPR119, ESR1, LOC102723996, MEPE, EGFR, CCAR1, YWHAE, CDKN2A, CXCL6, LYRM4, CCL5, CREB1, IL18BP, ARMH1, SETD1A, CXCL8, RSPO2, MARCO, ERAP2, RASIP1, NR2C2, RAC1, DCLRE1B, NLRP11, SEC14L2, CELSR3, VIM, GDNF, COL5A1, BACH2, MGMT, CCRL2, GUCY2C, LGALS9, YWHAZ, SAT1, SP140, SLC14A2, TLR10, LBP, CERS1, CRTC3, CPEB4, ATG2B, AHSA1, AKAP1, SLC11A1, F2, BANK1, MTRR, TGFBR2, STARD10, LOC102723971, ITPA, ANXA2, RPL7, TCF21, DOCK7, REL, RETN, IRF6, PTPRJ, FAS, KAT5, ANKRD30A, EGF, LAMP2, VPS4B, ELMO1, CD80, DEFB4B, MMP7, HPGD, IL21, PARM1, CHUK, CCL4L1, MEGF8, IL27, FN1, TLR3, MMP3, IP6K3, PRDM5, RAVER2, IAPP, UBE2L3, SLC39A11, DMD, IL17RA, HLA-DRB5, CDKN2D, PRRT2, SOCS3, CRK, NPR1, KIF3A, RORC, FFAR4, LPL, STAT5B, CLEC11A, CD24, SLCO6A1, TRAF4, SH3GL1, AKAP13, IL18, CYP2D6, NT5E, KLRK1, BGLAP, ZGLP1, CLEC10A, ACAT1, CTSS, ACO2, ECD, NFE2L2, FKBP4, REEP6, C4B, CYP4F2, JAK2, CXCR4, CCL27, HSD11B2, PAEP, MAP3K1, OPRD1, CLDN2, TET2, CRP, TKT, RUNX2, PRG2, HMG20A, GSDMB, DEFB104A, STK4, SPG7, GABBR1, RNASE3, CLCA2, HELB, DEFA1B, LST1, PAFAH1B1, CALM2, SAG, ATG16L1, RPSA, TLR8, NOS1, PANX2, MAP1S, RHOA, CALM1, SLC2A4RG, TERF1, IL3, ADORA3, MARCHF7, HSP90AA1, CX3CL1, ALOX5, SOCS1, PIK3R3, ATF3, PMP22, KPNA1, TCN2, CHPT1, SOX11, EZH2, IL37, SLC15A1, SUCNR1, GPR65, CUZD1, JUN, ADCY7, MIP, TCTA, TAB1, APOA1, LAMB1, UCN, TSLP, CCR7, MMP2, GCG, RIPK1, PSORS1C1, FABP5, CRNKL1, VIPR1, CD209, KRIT1, CD1C, CAMKMT, DLG5, SPRED1, NR3C1, HP, STAT1, HSPA1A, SLCO2A1, SMAD5, RAD50, ST14, FGF7, NOD2, KIR2DL2, CFTR, FAM171B, LACC1, KRT1, SLC22A1, CCL4L2, MAP3K14, PRKCA, HSF2, FAAH, TNFSF11, GH1, TNFSF4, FASLG, FOXP3, MAP3K7, TNFSF8, NFKBIA, IL1A, TLR5, HORMAD2, DOCK11, PKIG, PARK7, CD300LF, CEP43, PNN, ATN1, CALCR, HSPA2, SLC25A20, MUC5B, FHIT, CREB5, ACTA2, GOT2, IFNA10, ICAM3, IL16, CTRB1, SMAD3, CARD10, LANCL2, ASXL1, PRDM1, MERTK, EGR1, USO1, IPMK, MUC1, LDAH, CDK5R1, TNFSF10, SMUG1, CD40LG, CCL20, IL12RB2, MARCHF1, G6PC3, TERF2IP, IL25, LAT, DSC2, PTK2B, CALCOCO2, NAT9, F5, PROM1, IFNAR1, HLA-DQA1, VCAM1, OR10A4, RBX1, DUOX2, KLRC4-KLRK1, EGLN3, ITGB3, COL7A1, CHI3L1, GSTT1, GRK5, IL17F, THADA, GNE, TRPC6, CST3, OPN1MW3, IL38, IL33, TRAP1, PRDX6, ACE, IRF5, BRD2, SGSM3, CCL11, GNB4, CD33, ARHGEF2, CCL3L1, RNF19A, WIF1, IFNAR2, HLA-DPB1, DENND1B, SEPHS1, NPY, CPAMD8, PRKCB, MAPK8, ANTXR2, FDCSP, DNMT1, TIMP1, DUSP5, APLN, SLC10A4, MT2A, FZD4, APEH, IDH1, SHC1, P4HA2, HMMR, YDJC, PKM, BCL2, XDH, GALM, XPNPEP1, GPER1, FAM177A1, UBE2I, ALDH1A1, MYLK2, MOG, ARHGEF28, CXCL5, NLRP1, LRG1, LOXL2, DEF8, WNK1, PGAP3, SF3B3, PTPN22, APAF1, SBSPON, ABO, ATXN2, RMI2, SAP130, ASAP1, THEMIS, MTOR, KAT2A, LOX, ITGB1, HAMP, PROC, BCKDHA, GLP2R, ITLN1, KYAT1, NFATC1, MS4A1, TLR1, COL3A1, RARA, ACACA, FOXO3, DYM, GPR18, FCGR2A, MUC2, BSN, NR5A2, CSF2RB, PLA2G1B, PI3, SLC1A5, SCAMP3, HDAC5, DEFA6, KYAT3, AGER, IZUMO1, LATS1, CD160, FERMT1, NXPE1, ACCS, GATA3, CCR1, GPR55, PRDX5, AOX1, CARD9, LANCL1, TNFSF18, TTLL5, DSG1, POLDIP2, RDH10, WBP4, PSMD7, TRAF3, IL4, PLA2G15, VDR, HLA-DQB1, MYLK, HDAC2, NFKBIL1, CD27, SLC10A2, PRTN3, CCR2, NGF, ATG4B, NPSR1, BMP7, STAT3, IL23R, MST1R, ARSA, PON3, CD83, NFATC2, NFIL3, MPZ, MMP1, S100A1, GORASP1, SH2B1, SF3B1, F2R, IL20RA, CXCL1, HPSE, TAP2, FCN3, CYP19A1, VEGFA, ITGAV, RELA, CCDC88B, GP2, HLA-DOB, SHANK3, GART, TAP1, CTNNB1, PLB1, CREM, FOXP2, NOS2, HEATR3, IL21R, ELAVL1, SELL, AIMP2, PCNA, HLA-DPA1, EPHX2, FKBP11, IER3, IL18RAP, SLC43A3, CDCA5, ARHGEF6, COX15, CBX3, KCNB2, CCNY, GAL3ST2, SPMIP8, ZAP70, TG, SYT1, SRC, IRF8, MED13L, CORO7, CYP2A6, HLA-B, CXCL9, DHPS, KDR, GHR, PML, MAGI2, L3MBTL2, LGALS4, GPR3, RAP1A, FOSL2, DAP, CCL8, RDX, ALPP, CASP8, BTNL2, ZGPAT, UST, IL1RN, PER2, POU5F1B, GATD3, GHRL, DEFA5, LPAR6, MICB, PHLDB2, FGFR1, ELAVL3, PTGER4, LPP, TRAIP, ACSL6, JAZF1, TNFAIP3, PIK3CG, ICAM1, LTF, USP1, DCC, SMAD4, CDH1, UBAC2, GRB2, HERPUD1, NAT2, FPR2, SDC1, MUC3A, APC, FGF23, SPMIP7, TBPL1, CYP26B1, CFB, TUBD1, HFE, LEP, FNBP1, RFT1, CACNA2D1, PLAU, FBLN5, NFKBIZ, CBR1, PIGR, FAP, TBC1D9, S100A12, RTRAF, GPR68, ZFP36L1, BAZ1A, IFNA4, ISX, TRIM35, ZNF300, BPI, TP53, ERN1, TFF3, ATXN2L, DAG1, GPX1, FOS, GUSB, APOE, SMNDC1, STAT4, ENTPD1, TXK, IL17D, NELL1, POMC, MAGT1, ARHGEF7, SIRAL2, ZNF148, CSF2, MUC4, EPHX1, CNNM1, LTBR, ARG1, IGFBP3, VIP, ORMDL3, C4A, TNFSF15, TEC, GLB1, CD274, CCL19, TACR1, RSPO3, XIAP, TBX21, CX3CR1, IKZF3, CLDN5, PSEN2, FCGR1A, AGR2, THBD, MAT1A, IFIH1, BTBD8, UBASH3A, CLEC2D, CCL7, UPK3B, LTA4H, OSBPL3, CASP9, NPC1, CEACAM6, EP300, ATG5, HIF1A, NHS, RUNX1, SUCLA2, MNAT1, IL22, MPO, TRAF6, FRG1, CYP4F3, SLC28A3, PRKCQ, MUC19, GPX4, STAT6, F11R, CMC1, GNG11, ADRA1D, SERPINA1, CCR3, ADAM30, FKBP5, ITGB2, RASGRP1, KIR3DL2, PTPRF, MAP2K1, EIF2B5, BLTP1, CASR, IL12A, VAMP3, PADI4, PTGS2, COMP, PSMG1, LORICRIN, HDAC11, GCHFR, PEX13, CLEC4A, PSMB10, ORM2, PIK3CA, SLC22A5, IRGM, HSPA4, MASP2, CFLAR, TNFSF9, C1orf141, CSF1R, HNF4A, CA2, PSMB6, PPP2R3C, HLA-DRB4, LTB, LDHD, TCF7L2, IL2, S100A9, MGLL, CD3D, ARHGDIA, VIL1, KCNN4, DSP, RGS14, IL3RA, SYK, LPIN2, IL34, DEFA1, PROSER1, TNIP1, THY1, CCL1, REG4, TERF2, SLC12A9, IL15, KLK1, USP40, ULBP1, OCTN3, HLA-F, ROCK1, RBMXL1, XBP1, FADS1, ASCC1, HNF1A, HERC2, TRIM33, CD86, MSC, ZPBP, INS-IGF2, NLRC4, POU5F1, SERBP1, IL31RA, CSF2RA, LRRC3C, FEN1, TLR2, MUC12, MEFV, DEFB4A, CLEC4D, CHST15, DNASE1, IL6ST, RIT1, ANKRD55, RNF138, JAK1, VTN, CCR6, TCF4, SLPI, IL17C, MCL1, CDH13, NHERF1, HPN, DGKD, MUC17, GSTA1, PDLIM4, INKA2, FOSB, RIPK3, MMRN1, CDC37, FCHSD2, NF1, MTHFR, NDUFS7, RBM45, TNFRSF10C, NPEPPS, ZMIZ1, MCAM, CHADL, LRRK2, STK11, ODC1, HLA-DRB1, MPRIP, BCAR1, LY96, KNG1, RTEL1, HSPA6, GOT1, MGP, IL10, IFNA1, CDKN1B, BCAS3, TNK2, ACP1, PGLYRP4, MTMR3, MYRF, TNFRSF25, MARVELD2, MOK, EBI3, GLP1R, IL6R, RAC2, SLC6A4, HBB, HLA-C, CTLA4, DNMT3A, SLC52A2, SLC23A1, TNF, STIM1, VWF, MYC, TCF7, LY75, LRP6, KLF3, TNFSF14, GALNT2, DMBT1, CYP27B1, ATG16L2, VSIR, ITPR3, IL19, CYLD, FCN2, PSTPIP1, IL7, IDO1, DBP, SLC12A2, HAVCR2, ELF1, CLEC16A, PSMA7, GLI1, SGK1, FRG2, NOS3, PER3, NR1I3, FGF2, SEMA6A, PRG3, TRIM22, LAMP1, NOTCH1, HLA-DQA2, GSDMA, IFNGR2, CASP3, TAC4, FCRL3, DEFB1, IL13, AICDA, MLN, MDK, NXF1, IL6, MTR, HGFAC, NEU1, ACSBG1, VPS52, GLYAT, CYP2J2, HLA-A, LCN2, AHSG, IL26, FIGNL1, TNFRSF11B, PTEN, P2RX7, MT-CO2, FUT3, ANXA1, ETS1, SOAT1, C17orf67, ARF6, FNDC3A, TMBIM1, OCLN, FOXA1, SLAIN2, ZNF281, UGT1A7, TACR2, SLC35D1, NR1H4, CXADR, CXCR2, GAPDH, ELAVL2, IFNGR1, TRA, RABGEF1, CRX, FLNB, SLC22A4, DUSP22, EIF3C, TAGAP, CDH3, IL1B, ABCG2, ATG4A, CASP1, MICA, IRF4, RNASET2, PLA2G4A, CCR9, PTPN2, CD14, IGF1, NPR3, ADO, LYZ, CD96, MTFMT, NSF, NR4A2, DRD2, IL2RA, ASAP2, FAT1, PSMB9, CCL2, PDX1, GZMB, KIR3DL1, PGLYRP3, TLR9, P2RY14, SOD2
Column: CTM2-13-e1321-s005.xlsx-Table_S4-Table_S10_Crohn_s_disease_CD_-related_genes
Caption: We collected 1505 CD‐related genes from DisGeNET 25 (https://www.disgenet.org/home/) and Gene2Function 26 (https://www.gene2function.org/search/) (Table **S10**)  Supporting Information  Click here for additional data file

Genes (446): GCG, AK3, SST, ACP1, IL6R, SLC25A28, ANXA2, CYLD, IER3, CDKN2A, FIBP, GABBR1, CPEB4, NR4A1, IL7R, MAPK1, CCL11, SEMA6A, MMP9, HGF, TLR4, TERF2IP, PLEK, CYP3A4, LRRK2, LEMD2, HLA-F, CDC37, VPS4B, TBC1D1, COL5A1, ITGAM, DPP4, FNBP1, SH3GL1, PRRT2, PMM1, IRAK3, MAP3K8, GPX4, CD14, CABIN1, TNC, PIK3CG, CXCL10, ANXA1, SLC39A8, LAMB1, CLN3, RASIP1, SLC22A23, IL18, TPMT, MCL1, PMP22, LTB, PIK3R3, MYO9B, MCAM, DLG1, CREB5, CXCL16, YDJC, GCHFR, AKAP1, RAC2, IGFBP5, ITPR3, PADI4, GUCY2C, SFRP2, STAT5A, SPP1, NCF4, TNFRSF1B, SELL, HSD11B2, FH, JAK2, FZD4, CALCOCO2, TNFAIP3, PRKCB, IL21R, CCR9, CCL8, IL32, TREM1, CD69, PARK7, C3, MTX1, ZAP70, MARVELD2, GALM, PTEN, HDAC2, ACE, KRIT1, CDX2, CD44, CYP4F3, TNFSF13B, NR5A2, EPHB4, CYP2J2, HLA-B, DMBT1, TRIM33, ACO2, PSMD7, IKZF1, SOCS3, GNG11, SUCLA2, AHR, CACNA2D1, GPT, VIPR1, FCGR2A, TERF1, HBB, ALPI, JUNB, GART, DOCK11, RAVER2, TAP2, GEM, PSMB10, CXCL9, FAS, ZFP36L1, RDX, SMAD7, POLDIP2, PAFAH1B1, CCDC88B, ITGAV, SHC1, ATP6V0A2, S100A12, IKZF3, REG1B, RASSF1, FLNB, NEU1, TNFSF8, ZNF281, TLR2, LRPPRC, RUNX3, CXCL1, CCND1, CORO7, FCGR3B, TCF4, SLC15A1, NFATC2, CDH1, HSPA2, FOXA1, IPMK, MUC1, HIF1A, SLCO3A1, IL1R1, ECM1, PTHLH, CSF2RB, RIPK3, IL10RA, ARHGEF2, FOS, IL33, MUC4, STAT6, ICAM1, ETS1, SOAT1, PTPRF, COL3A1, FN1, MMP2, FCGR1A, PER2, HSP90B1, CD27, HDAC7, SOCS1, IL4R, SLC11A1, HPGD, CX3CL1, ATF3, CDH11, ATG16L2, LAMP2, ALDH5A1, LY96, KLK1, TAP1, CCR1, IL10RB, CCR7, TNFRSF25, PTGDS, TNFSF14, MYLK, FOSB, VDR, FKBP11, STAT1, LRG1, HLA-DPA1, STAT5B, DPEP1, APC, S100B, PI3, LTBR, IGF1, NOTCH4, NPL, EIF2A, ADAM17, TMEM50B, ADORA3, IL15RA, TNFRSF10C, MSH2, REEP6, ATF4, SF3B1, PPARA, SKAP2, ZNF148, HNF4A, CLEC4A, RELA, COL1A1, ACTA2, PRDX6, NDFIP1, PLA2G15, DNASE1, DSC2, TCTA, TIMP3, OCLN, GOLGB1, TGFB1, CD6, GOT1, ITGB2, NHERF1, PRKAR1A, PLAU, LCN2, IL18R1, HLA-A, PIK3CD, MARCO, ADA, CFB, CCND3, PDLIM4, STAT3, IFNG, SLPI, SELENBP1, THBD, LYRM4, TPM3, LST1, LOX, OSMR, CXCR4, STK4, SOD1, FPR2, CARD10, SMAD5, JUN, HAVCR2, IFNAR2, PHLDB2, SLAMF8, ABO, ITGAX, IL3RA, ABCB1, IL18RAP, SLC43A3, TST, CREM, ST14, NR1H4, KCNN4, NFKBIZ, CASP8, FAT1, TNFAIP6, IL33R, PLB1, DGKD, FUT3, EGR1, PPARG, UBE4A, DBP, THY1, CSF2, JUND, KRT8, NLRP1, IRF1, CCL2, TLE1, CTNNB1, RASGRP1, SHANK3, SFXN1, APOA1, ASAP2, PSMB9, CLEC12A, CD3D, LGALS4, CHST15, MPRIP, DSG2, IL7, CBR1, MUC17, ENTPD1, STAT4, VIM, CD47, RIPK1, IL1RN, GATA3, MLX, IL10, GPR65, CMC1, VIL1, DSP, CD160, LITAF, CXADR, INPP5D, TGFB2, NFKBIL1, GZMB, GRK5, CCL20, ERN1, WBP4, CD38, SOD2, TNFRSF11B, DHPS, WNK1, ESRRA, IRF6, S100A4, USP25, XBP1, PRDM1, IL1B, CFLAR, RIPK2, SAT1, BRD2, TRIM22, NFATC1, ALDH2, MDM2, TIMP1, ICAM3, CLEC11A, CD83, AIF1, RAC1, CD86, TAGAP, ACTB, IDO1, PTGS2, EPHX2, SLC10A2, GALNT2, HLA-DPB1, MED13L, P2RY14, SERPINE1, TNFSF10, LGALS3, VCAM1, ACE2, ASAP1, CASP1, EGLN3, TCN2, RSPO3, CALM1, JAK3, JAK1, PKIG, IL17RA, PROM1, FNDC3A, UBE2D1, CCR5, MGP, DUSP22, GRB2, S100A8, CHPT1, HLA-DOB, GNB4, APOA4, FGF2, FGF7, ITGB1, LGALS9, APOE, PLA2R1, CYP4F2, S100A9, IRAK1, G6PC3, PTPRJ, SH2B3, ITPA, ANTXR2, VWF, CLDN8, NLRP3, CDH13, DUSP5, HSP90AA1, SLC23A1, ABCG2, IGSF6
Column: CTM2-13-e1321-s005.xlsx-Table_S4-Unnamed_2

Paper: PMC10318127
